Gene lists read by software from the paper's tables and supplementary files (Rummagene). Names were converted to human gene symbols, whatever the organism studied; row order is not kept.

Genes (732): ARHGAP33 EXOSC6 EIF3M MIDEAS DCAF1 ENDOG PTPRS MFAP1 FOXP4 MED29 BCL2L1 IFT20 UNK MYO1C FOXRED2 CNOT12 EPPK1 WDR77 HNRNPH3 MACROH2A1 DNAJB6 ENY2 TET3 ZNHIT6 COX6B1 SLC4A11 NR4A3 KCNC3 LIMK2 SRRD PRRC2A SUPT4H1 ESPL1 MED1 NECTIN1 RNF40 SHANK2 FLT3LG RNF44 AP2A1 ADAMTS7 GGT5 LMNA STIMATE PPT1 RCOR2 DUSP14 LPAR2 FZR1 BOD1L1 SIN3B ANO8 JAK1 NASP DCAF15 GNB2 PNN TCF19 VPS18 PHF14 ATAD1 PEG3 RAF1 FAM13B PLXNB2 SF3B4 FBXW11 WDR87 SLC25A22 SETD1B BOP1 PDLIM1 RPF1 COX7B FBXO33 ATP5PB TMEM37 FHIP1B PSRC1 ENTPD6 RNF13 DEK RAD23A ZFAND5 KRT18 UBE2S SLITRK5 ENO1 ZNF618 PNRC1 CACYBP GRAMD1A PDP2 NAV2 PHC3 P4HB GRTP1 GATAD2A GCC2 NISCH HCN2 MINAR1 ENTPD5 SLC25A11 ATP5F1C JUP MARVELD1 LEO1 SREBF2 MEGF8 SLC7A5 POLR2L SH3GL1 CRYBG2 ATP5PF DLG5 TAOK3 LZIC TMEM35B GMPR2 DIS3 NES PEG10 SLC43A1 SRSF11 NSRP1 TNRC6C AKAP9 CTSD THOC2 KLF6 PHC1 HNRNPD EIF2AK1 GGTA1 ANP32B PGLS TXNDC9 CNPPD1 AIMP1 CCNF YTHDC1 PBDC1 NOP58 DNAJC3 CDCA2 STARD3 ZC3H4 JPT2 TNFSF15 CYCS SLC2A8 PSMC2 ATRX CLPTM1 POLD1 SEPTIN7 SLK THADA PCDHGA8 SIMC1 NNAT FHL3 MORC3 ATG2A JUNB TOP1 CALCOCO1 TBL3 NEDD4L NDUFV1 PFKFB2 TFIP11 DYNC1H1 FURIN EDF1 PPP2R1A UBE2V2 GLUL GNG4 TMC4 APOE PXN PDS5B C2CD2 DUSP4 SLC12A9 PRKCSH CHCHD2 MNS1 CFAP410 RNF4 CARMIL1 RNF26 MARK2 RBM6 SMC3 DIS3L PCMTD2 PLD3 CNNM2 CDON FOLR3 PPRC1 HNRNPA1 DNAJC21 EEA1 SMG5 SACK1H FASTKD4 NUDT16L1 EEF2 PCIF1 PHLDB2 SUZ12 RAVER1 SH3RF1 ENTREP2 ENTREP3 DNAJA2 ADSS2 CIC RTRAF LLGL2 SYF2 COMMD1 ZCCHC14 PHF13 NEMF KMT2D YARS1 LRRK1 CORO1B NAP1L1 WNK2 PDIA4 AKAP12 GOLGB1 HIC2 PPP2R5B FBLN1 FIP1L1 BAZ1A SPIC EIF3A CALD1 HTT CELF1 STXBP1 ARHGEF7 YIPF2 DDX46 NOC3L AKT2 LAMA5 KANSL3 SPRY2 ATP13A1 TRIM71 SH3BP5L UNC5B DTX2 HSPA4 R3HDM2 NEURL4 ZC3H15 RBM25 ZBTB49 CUL9 DHCR7 MFHAS1 MMS19 MAZ RAB13 MIER1 CENPF SPDL1 AIF1L PKP3 CCHCR1 CROT DGKZ LONP1 CDC16 SFN ZMYND19 ESD ATN1 CPSF6 SERAC1 TLK2 FHL2 ATP5MC1 EMC1 EIF1AX SAT1 TAF6 CC2D1B TBC1D24 UBR4 DEPDC7 ATP5F1D RTN2 GDE1 DOHH HNF4A ATP5MC2 KMT2E NAPA TPT1 SHARPIN SOWAHB PER2 ZNF385A SLC7A4 PRR11 GLYR1 B4GALNT3 EIF4H SEPTIN11 ARID4B GSE1 CLPTM1L UBN2 FMR1NB MYL9 HSPG2 ZC3H10 NR1D2 PPP1R13L TRIM11 CALM2 HMGA1 SASS6 HSP90B1 IQSEC1 CSAD MBD6 TMEM45B TRIM21 NFATC2IP POLR1G NAA11 MICU2 FTL MEF2D CAPN1 ATG3 GPC1 SLC6A20 LARS2 NKAPD1 PPCS WAC MET GGA1 FBXO6 PCNA RAN SEC61G SMC6 ARPC1B PCYT2 RAD50 ACTN4 NDUFA5 SVBP PRRC2B NME2 SAMD4B SLC68A1 TRAPPC6A TRIM28 MAX SARNP TRMT2A PHF20 SREK1 PRPF38B RARA ALDOA EIF5B PLBD2 SNX33 SLC8B1 LYSMD2 WDR55 TP53 SLC35E1 PIGQ COX7A2 ZC3H3 DDX41 H2AC6 LYPLA2 NR1H2 TSKU OPLAH ZFP36 MNT FBH1 ZNF296 DAB2 EHMT2 CFAP36 FLNA SHF LAP3 DENND6A PRMT1 FKBP8 FBXO22 PCNX3 CHTF18 DNTTIP2 SCAPER MFGE8 ACVR2B MYADM COL4A2 VPS51 DNMT3B ZNF638 HYPK CLSTN1 GTF3C3 TAX1BP3 ERCC4 VBP1 CENPE ATR CWC27 ITPRIP TMEM94 PSIP1 MRTFA LRP1 VDAC2 FAM222B PI4KA PELP1 MCC MCM2 ABCF3 SALL1 RBX1 ST14 ZNF592 DOT1L PRRC2C TEPSIN CETN2 MYL6 CHSY3 MYBBP1A NKRF POLE MTDH USP48 CELSR1 GNA13 CCND3 HMOX1 SHKBP1 ASB8 UBIAD1 ATP1B3 TOP2A CALR FAM50A UACA PLEC TAGLN2 CPNE3 FASN FIS1 HSD3B1 TMEM222 BCL9L TAX1BP1 RBBP8 AHI1 SOS1 CDH2 PEX19 TUBB CNRIP1 CSNK1G2 PAWR SKI MTERF4 REXO1 CAPN5 SCLT1 ADAP1 SHC1 LRCH4 TPM1 CLSPN BOLA3 WAPL VAT1 PNKP IK EIF3E KIF20B COXFA4 KIF24 DNAJA1 WBP4 RIN3 ITGB4 SLTM CD63 TBC1D10A CD58 FBXL19 ASMTL MYO10 AREL1 SALL4 GAREM1 PLXNA1 SMG9 ITSN1 SAP30L TRMT61A DYRK1B DBI DGCR8 HGH1 CCDC34 PCBP4 MMP14 TAF10 DISP3 PCBP1 MPHOSPH8 LGALS3 SLC7A1 RBBP7 ALDH16A1 FOXK1 ERCC2 HCFC1 PARP11 RPTOR TLE3 FMR1 MICAL2 SLC27A4 PTBP1 SLC25A1 SMC5 PHOSPHO1 ERBB2 GOLGA4 CAMSAP3 ROCK1 KPNA6 LZTFL1 KIRREL1 RBBP6 RNF20 SUCO GNL3 PPIG PRELID3B CDC34 UPP1 NDUFA13 L1CAM ZNF335 CHKA CCAR1 NACC1 KDM6A APOA1 NELFB ACVR1B CEP152 TOM1 FNBP1L WIZ HSPE1 AEN PEA15 TRIP11 NFRKB SCNN1A TCF3 BSG AKT1 ABCC1 ERRFI1 SERINC3 SCRIB SLC35H1 CRIP1 ZNF143 PHKG2 CSRNP1 MLH3 ACTR3 TBC1D2B MED9 PUS7L RHOG ARHGDIA SRC SETDB2 USP53 SNX17 E2F1 SLC27A3 KIAA2013 PFDN5 BACE1 SLC25A37 CDCA5 DENND4B CSPP1 RNASEH2A SYNRG RANBP1 LTBR GPAA1 TMSB4X ARMH3 SCAMP4 TMX3 CNTNAP1 RAD54B PLGRKT HTATSF1 BCL2L11 TTLL4 NDUFS5 HSP90AA1 CD55 MED4 FNBP4 ARSB CRTC2 MEF2C CAD BCOR CCDC186 DAAM1 CA4 BOK PRR12 GLI3 ZBTB40 WDSUB1 TDRD9 MED6 HHEX LRATD2 NIPBL SCAP RTTN ITGA5 NPBWR1 LSM3 RADX DSEL PCDH1 WDR5 SLC34A2 DPF2 TUBB4A GNPAT SMIM3 IGSF9B ROCK2 EIF2S2 BEND3 CD2AP UBTD1 PRPF40A ECE1 TBC1D31 SCAF11 PPARD MTOR SETD1A NSD2 LUC7L3 TGM2 ADH5 SCEL ELF2 ABAT CHERP PFAS MOSPD2 ALG3 CDK18 RAD54L2 LIG4 RIPK2 MARK4 ERF SMC1A EIF2B4 HDLBP TMEM109 SMC2 RNF167 TIAM2 ZCCHC17 CCT8 MMP15 ATG7 SLC6A8 RALY PPP4C PTGFRN NSMCE4A ZFC3H1 TNRC18 SRM DDX5 ATXN2L ANXA11 BLOC1S2 PRSS16 LARP7 CRYBG3 H2BC15 NUCLEOLIN
Column: 41598_2023_38686_MOESM1_ESM.docx-1-GeneID
Caption: Supplementary Information

Genes (391): ZNF335 CD63 TEPSIN PPP2R1A ROCK2 MTDH UACA SYT17 SMARCA5 RPP30 PRPF38B SLTM PUS7L DSTN NOP58 LAP3 AP2A1 AGO2 GTF3C3 SLC7A4 KMT2D MEF2C RPL35 DYRK1B UBE2V2 MAB21L3 TBC1D31 TIMM17B ZNF512B UBIAD1 FOXP4 RALY CDK2 RPS7 TRAPPC6A GOLGB1 DOT1L ADGRL1 PHOSPHO1 ATRX FLT3LG RAB11FIP1 TAF10 TRMT61A PEX19 HABP4 MED6 ZNF638 RCOR2 TRAF3 PRRC2C ATG2A ACVR2B NUCLEOLIN CCDC112 DENND6A GRAMD1A REXO1 DNTTIP2 SLC25A37 ZCCHC17 KIAA0319L VAT1 LZTFL1 NDUFA5 ATN1 AIF1L TMEM222 PCED1B IGSF9B ZBTB9 HSPA4 TANGO6 EXOSC6 CCHCR1 LRCH4 RPL29 CAPN5 PRKCSH AMOT SKI ROCK1 FRS2 JUP ZNF777 DDX41 RPL5 ZNF618 SOWAHB SALL1 CCT4 PFAS PHKG2 RPS20 DNAJC21 HSCB PIGQ WDR87 RAN UNK WAPL PPIG ALG3 TMSB4X FIS1 WIZ HSP90B1 HERC2 CD2AP CCT8 SEC23A RPL23 CENPE HSPE1 SAT1 KIRREL1 FAM222B ATP13A4 SCAP YIPF2 BEND3 SMC5 RAB5B RPL22 RPL36A RAD50 MYO1C MCM2 TRRAP CD55 PHGDH PEA15 SNX4 RNF145 MED4 ABTB2 GGTA1 GNL3 ZBTB40 CETN2 CDK2AP1 SH3RF1 RNF126 H2BC15 ATP5F1D PPT1 RNF40 SEC61G RPS21 VBP1 PCID2 NR2C2 RPL26 LYSMD2 ARHGEF7 SMG5 HSPG2 SALL4 PSMC2 NAP1L1 POLE ERCC2 RPL27 ADH5 ATP5MC1 RPS25 JUNB CACYBP SASS6 RPL7 PPCS UBE2S PPP4C PCBP1 CLPTM1L KLF9 INO80D TOP2A TMX3 RPTOR HNRNPA1 NAV2 DNM2 CDC34 ZFP36 ASB9 IL2RB CAMSAP3 CALR ESPL1 RPL6 CSAD STK11 PLXNB2 KMT2E RAVER1 APOA1 PLEKHA7 ZNHIT6 SELENOK EIF1AX CCDC186 SRSF11 RAP1GDS1 MFAP1 RSL1D1 DBI HSP90AA1 ATP5F1C PI4K2A HNRNPD VWA5B2 TPM4 SLC27A4 ATG7 RPL21 BCL9L FIP1L1 CCN1 PCNX3 MYO19 BCL2L1 MFSD6L SLC4A11 LAMA5 DEK SETD1A DNAJA1 ATXN2L FOXRED2 SHF MYL9 EIF4H LUC7L3 AREL1 PMM2 SUV39H1 ZC3H10 GATAD2A NACC1 RPS17 TLK2 HHEX AKT2 RPS3A FNBP1L FASN RPS6 COL4A2 ATG3 RHBDF1 PDP2 NAPA LYPLA2 ABCF3 BAZ1B CNOT12 EEA1 UBN2 NAA11 KANSL3 PHC3 RBBP8 TPT1 WAC SKIDA1 MAP3K3 CACNA1H CYCS PRRC2B SND1 EIF5B RAF1 TBL3 CRIP1 EIF3A YBX2 SREK1 RPL9 TRPC4AP MYADM ARHGDIA PNN TLE3 G3BP1 ZFAND5 TAGLN2 ZNF557 PRMT1 SMC2 PTBP1 SH3GL1 ASB8 RPS27 SLC12A4 SHC1 RPS15A GOLGA4 CHKA SHANK2 PRKN ACTN4 DNAJB6 DUSP14 TP53 BCL2L11 SMC3 EIF3M ERF RPS4X EDF1 H2AC6 PURB PTPN23 LRRC8D FTL PRPF40A PIN1 POLR2L RPL24 RBBP6 HGH1 FLNB GTF3C5 CORO1B MNT PHF13 TCF19 GLUL FLNA POLR1G RPL13A RNF144A PLEC RPS24 TRIM71 PSIP1 PRRC2A TRIP11 MEF2D NSRP1 KCTD15 ETHE1 SMC6 WIPF2 PLXNA1 CENPF NISCH SNRPA RALGAPB AKT1 ZFTRAF1 ATP6V1E1 ZMYND19 COX6B1 CPSF6 CNTNAP1 IK SRRD NASP SAMD4B JAK1 MYL6 RACK1 SKA3 HCN2 NR1H2 SLK TUBB SRM BICRAL PELP1 BRF1 CCDC34 STX2 RPL34 FMNL2 SF3B4 PLK2 UBR4 FABP5 CCAR1 NELFB NID2 CSPP1 RPS16 SLC6A8 PEX14 ACSS3 LONP1 CLDN4
Column: 41598_2023_38686_MOESM1_ESM.docx-2-GeneID
Caption: Supplementary Information

Paper: PMC10352246
